Paper: PMC5409059
Gene lists read by software from the paper's tables and supplementary files (Rummagene). Names were converted to human gene symbols, whatever the organism studied; row order is not kept.

Column: ddx012.nxml--Closest_gene
Caption: Table S9, (2–11)). We herefore used a Bayesian framework analysis in the metaEuro dataset (**Table 2**)  Analysis of credible SNPs at 24 nsCL/P risk regionsStartPAX7ABCA4IRF6_DIEXFAC104623.2C2orf91THADAEPHA3FILIP1L_CMSS1DCAF4L2LINC00976FOXE1KIAA1598LINC01080_SPRY2RP11-255G12.2GREM1_FMN1TPM1CSKCREBBP_ADCY9NTN1NOGTANC2MKNK2SLC7A9MAFB
Genes (15): CSK, THADA, MKNK2, TPM1, DCAF4L2, ABCA4, PAX7, SHTN1, NTN1, SLC7A9, EPHA3, FOXE1, NOG, MAFB, TANC2
